Source: Rummagene, which extracts columns of genes from supplementary tables. Genes are given as human symbols even where the study used another organism, and not in the table's order.

Genes (6): CYP24A1 CYP2R1 DHCR7 GC NADSYN1 OCA2
Column: v1.xml-Table_2-Position_nearest_gene

Paper: PMC6639016
